Gene lists read by software from the paper's tables and supplementary files (Rummagene). Names were converted to human gene symbols, whatever the organism studied; row order is not kept.

Genes (24): TRIO NAB2 EGR1 RNF208 AMER2 TMCC3 NR4A3 SYT11 CNTF ARMH4 EGR3 HHLA1 PRDM1 TIMM13 TNF INHBA GPX2 CXCL2 TESK2 OCSTAMP CCNI DUSP2 CCL4L2 SPRY4
Column: genes-14-01261.pdf-1-HGNC_ID

Genes (17): SRF BCL2 CD274 MAPKAPK2 SKIL NFKB2 FOSL1 ITIH4 JUN TIMP3 MAPKAPK3 BCL2L1 PML ALDH1A2 RELB RARA FOS
Column: genes-14-01261.pdf-3-HGNC

Genes (19): CCL3L1 GBP1 RC3H1 TANK HIF1A KLF2 ZC3H12A MYC NR1D1 CCL4 ADAMTS7 CEBPB SOX9 CD40 CCL20 ACOD1 CCL8 PTGIS NFKB1
Column: genes-14-01261.pdf-4-HGNC

Paper: PMC10298332
